Paper: PMC12373837
Source: Rummagene, which extracts columns of genes from supplementary tables. Genes are given as human symbols even where the study used another organism, and not in the table's order.

Column: 44319_2025_515_MOESM2_ESM.xlsx-tbl_ev2_gene_list-Table_EV2_List_of_ferroptosis-related_genes
Genes (64): ACSL1 ACSL3 ACSL4 ACSL5 ACSL6 AIFM2 AKR1C1 AKR1C2 AKR1C3 ALOX15 ATG5 ATG7 BACH1 CBS CHMP5 CHMP6 CISD1 COQ2 CP CTH CYBB DPP4 FDFT1 FTH1 FTL FTMT GCH1 GCLC GCLM GPX4 GSS HMGCR HMOX1 HSPB1 IREB2 LPCAT3 MAP1LC3A MAP1LC3B MAP1LC3C NCOA4 NOX1 NOX4 PCBP1 PCBP2 PHKG2 POR PRNP SAT1 SAT2 SLC11A2 SLC1A5 SLC38A1 SLC39A14 SLC39A8 SLC3A2 SLC40A1 SLC7A11 STEAP3 TF TFRC TP53 TXNRD1 VDAC2 VDAC3
